Paper: PMC11665305
Gene lists read by software from the paper's tables and supplementary files (Rummagene). Names were converted to human gene symbols, whatever the organism studied; row order is not kept.

Column: main.nxml-Table_3-Unnamed_0
Genes (4): EXOSC8, EXOSC9, EXOSC2, EXOSC10
